Paper: PMC7088422
Gene lists read by software from the paper's tables and supplementary files (Rummagene). Names were converted to human gene symbols, whatever the organism studied; row order is not kept.

Column: 97320630015853.nxml--Gene_symbol
Caption: (g4), RSAD2 (g5), OAS1 (g6), OASL (g7), CMPK2 (g9) and 3 were non-functional genes (**Table 1**)  Top 10 up regulated genes of Nipah virusEPSTI1AI669006MX1IFIT3RSAD2OAS1OASLUnknownCMPK2
Genes (7): CMPK2 IFIT3 OAS1 EPSTI1 OASL MX1 RSAD2
